Paper: PMC5690696
Gene lists read by software from the paper's tables and supplementary files (Rummagene). Names were converted to human gene symbols, whatever the organism studied; row order is not kept.

Column: pcbi.1005825.s001.docx-1-Node_1
Caption: family being grouped together. These nodes and their constituents can be seen in the **S1 Text**  This additional file contains the supplementary tables relevant to this manuscript.These tables cover information such as the list of interactions within the GEB052 model, GEB052 model validation and STSFA analysis, and the determination of systematically incorrect nodes.(DOCX)  Click here for additional data file
Genes (29): ARHGAP35 BAG1 CREB1 DAP3 DAXX GC HDAC1 HDAC6 IL10 LIF MED1 NCOA1 NCOA2 NCOA3 NCOA6 NCOR1 NCOR2 NR2F2 NRIP1 POU2F1 PRKDC PTGES3 SGK1 SMAD3 SMARCA4 STAT3 STAT5B TP53 TSG101

Column: pcbi.1005825.s001.docx-1-Node_2
Genes (28): ABCA1 AFP ARHGAP35 CD2 CD40LG CREB1 CRH FSCN1 GLUL HDAC1 HDAC6 IL10 IL6 LIF MED1 NCOA1 NR1I3 NR2F2 POU2F1 POU2F2 SCAP SGK1 SMAD3 STAT3 STAT5B TP53 TSC22D3 UBC

Column: pcbi.1005825.s001.docx-2-Node_1
Genes (25): ABCA1 BAG1 CREB1 CRH DAXX HDAC1 HDAC6 IL10 IL6 LIF NCOA1 NCOA2 NCOA3 NCOA6 NCOR1 NCOR2 NRIP1 PRKDC PTGES3 SGK1 SMAD3 SMARCA4 STAT3 TP53 TSC22D3

Column: pcbi.1005825.s001.docx-2-Node_2
Genes (22): ABCA1 CREB1 CRH DAXX FSCN1 HDAC1 HDAC6 IL10 IL6 LIF NCOA1 NCOA2 NCOA3 NCOA6 POU2F1 PRKDC PTGES3 SGK1 SMAD3 STAT3 TP53 UBC

Column: pcbi.1005825.s001.docx-3-Node_1
Genes (15): BAG1 CD2 CD40LG CRH DAP3 DAXX IL10 IL6 SGK1 SMAD3 STAT3 STAT5B TP53 TSC22D3 UBC

Column: pcbi.1005825.s001.docx-4-Node_1
Genes (6): CD40LG CRH IL10 IL6 SMAD3 STAT5B

Column: pcbi.1005825.s001.docx-5-Comparison_1; pcbi.1005825.s001.docx-6-Comparison_2; pcbi.1005825.s001.docx-7-Comparison_3; pcbi.1005825.s001.docx-8-Comparison_4; pcbi.1005825.s001.docx-9-Comparison_5; and 2 more
Genes (41): ABCA1 AFP ARHGAP35 BAG1 CD2 CD40LG CREB1 CRH DAP3 DAXX FSCN1 GLUL HDAC1 HDAC6 IL10 IL6 LIF MED1 NCOA1 NCOA2 NCOA3 NCOA6 NCOR1 NCOR2 NR1I3 NR2F2 NRIP1 POU2F1 POU2F2 PRKDC PTGES3 SCAP SGK1 SMAD3 SMARCA4 STAT3 STAT5B TP53 TSC22D3 TSG101 UBC

Column: pcbi.1005825.s001.docx-11-Node; pcbi.1005825.s001.docx-12-Node; pcbi.1005825.s001.docx-13-Node; pcbi.1005825.s001.docx-14-Node; pcbi.1005825.s001.docx-15-Node; and 1 more
Genes (39): ABCA1 AFP ARHGAP35 BAG1 CD2 CD40LG CREB1 CRH DAP3 DAXX FSCN1 GLUL HDAC1 HDAC6 IL10 IL6 LIF MED1 NCOA1 NCOA2 NCOA3 NCOA6 NCOR1 NCOR2 NR1I3 NR2F2 NRIP1 POU2F1 PRKDC PTGES3 SCAP SGK1 SMAD3 SMARCA4 STAT3 STAT5B TP53 TSC22D3 UBC
